Paper: PMC4299514
Source: Rummagene, which extracts columns of genes from supplementary tables. Genes are given as human symbols even where the study used another organism, and not in the table's order.

Column: msb0010-0744-SD5.docx-1-Enzyme
Caption: < 0.05, FDR corrected with α = 0.05, Fig 4, Materials and Methods and **Supplementary Dataset S5**  Supplementary Information
Genes (8): PKM TPI1 PSPH PSAT1 GAPDH PHGDH AHCY HK2

Column: msb0010-0744-SD5.docx-2-Gene_Name; msb0010-0744-SD4.xlsx-Suppl_Dataset_S4-Unnamed_0; msb0010-0744-SD4.xlsx-Suppl_Dataset_S4-Unnamed_6
Caption: < 0.05, FDR corrected with α = 0.05, Fig 4, Materials and Methods and **Supplementary Dataset S5**  Supplementary Information
Genes (17): PGK2 MAT2A ENO2 PGAM1 TPI1 HK2 ENO1 AHCY PKM PGAM2 PHGDH ENO3 GAPDH MAT1A PSAT1 PSPH PGK1

Column: msb0010-0744-SD5.docx-3-Gene_Name
Caption: < 0.05, FDR corrected with α = 0.05, Fig 4, Materials and Methods and **Supplementary Dataset S5**  Supplementary Information
Genes (7): PGK2 PSPH PGAM1 PHGDH GAPDH HK2 AHCY
